Source: Rummagene, which extracts columns of genes from supplementary tables. Genes are given as human symbols even where the study used another organism, and not in the table's order.

Genes (20): CCNB2, PKLR, NLRC4, ITGAM, HKDC1, ITGAL, GAPDH, CXCL5, MMP3, FBP2, FBP1, CDK1, DGKG, CCNB1, ITGB2, CDKN1C, TXK, IL6, GCK, DGKB
Column: CTM2-13-e1308-s001.docx-5-Name
Caption: normal diet in both WT and ApoE−− cells (Figure 1J–L and Supporting Information Figure **S1A**)  Supporting Information  Click here for additional data file

Paper: PMC10285269
